Paper: PMC7886319
Source: Rummagene, which extracts columns of genes from supplementary tables. Genes are given as human symbols even where the study used another organism, and not in the table's order.

Column: BCJ-478-533-s2.xlsx-Table_S2_ETO-GN
Caption: or HU (or both) with respect to the (DMSO treated) control cells (Figure 2A–H; **Supplementary Table S3**)  Supplementary Table S2
Genes (791): CPSF2, MTCL1, PRKCQ, SPATA13, SP100, RPLP1, PNPLA6, LAS1L, NR2C2, TPX2, AKAP8, AHSG, CEP152, BABAM1, USP43, FBXO28, ZC3H15, DTX3L, RAF1, ASF1B, BRAF, SPTBN1, MCM2, LUC7L, INVS, CLK4, PRXL2C, PGBD3, EME1, ZNF276, ARHGAP23, SSX2IP, KANSL1, KRT17, VRK3, LMNA, DNAJC21, TRO, SORT1, KMT5A, SORBS3, RPS14, MAP9, SRRM1, OTUD3, PGRMC2, HNRNPK, TCF12, NFKBIB, CTR9, OTUD4, SENP2, CTPS1, OBSL1, TAF1, ZNF740, SFMBT1, MAP3K7, EHD1, AP3D1, HELZ, RIOK2, ZNF22, NFKBIA, KDM1B, EPB41L3, ZRANB2, KLHDC4, CAMSAP2, ARHGEF40, RPL31, CEP55, MCM6, ASXL1, STRN, FXR2, GLI3, MAP1S, SAMHD1, DVL2, IQSEC1, PPAN, TOPORS, PBRM1, ARHGEF17, NOP58, PKP3, NAB2, MAPK3, YBX1, HDGF, VIM, TFIP11, MAGEB2, CCDC14, CDK11A, KRT80, YY1AP1, JRK, TNFAIP1, SNAI2, CEP131, SCAF11, INCENP, PBDC1, ZBTB20, KIF15, PTPN23, DDX50, MKI67, WT1, ZNF281, DMAP1, SETD5, CHTF18, PSMA3, SH3RF2, SAC3D1, PARD3, HOXC9, RRP36, BAP1, PPM1G, ZNF768, IFRD2, SMG6, UTP14A, SHROOM3, DHX16, PTPN3, PTPN14, RBM15, NUFIP2, RNASEH1, ACIN1, RAB11FIP5, HUWE1, RAD23B, ERCC5, MTFR1, CEP170B, EIF5, LIPE, COPB2, CCDC86, MSANTD3, EIF3B, CPSF4, FRMD6, TNIP2, MATR3, WDR43, NOP56, SACK1H, RALGAPA1, VPS4B, ADD1, TAF6, KLF13, KRT18, CCNK, SF3B2, RPL22L1, MYH10, DNAJC1, HP1BP3, SLC16A1, ABCF1, EFHD2, PRR11, SURF6, CAVIN2, EEF1B2, TICRR, USP10, MISP, PCGF6, NUP153, RASA4B, DEK, RPS9, UBAP2L, CEP170, KIAA1217, ZBTB21, JPT1, SLX9, PRKDC, SMARCE1, SAP30BP, DLG5, MCPH1, NCOR2, UIMC1, ZNF335, USP16, PACS1, MLF2, PRP4K, PHIP, KRI1, EPB41, REST, MARK3, MYEF2, EIF3C, ZNF121, PSMD2, LARP1, RACGAP1, SAP30, KIF4A, HSP90AA1, PNN, GPATCH8, NFKB2, SKIC2, CWF19L2, CBX6, INAVA, COIL, MPP7, FBXW11, NUFIP1, PDS5B, ZBED6, PTPN13, C1orf174, SP110, MAP1B, CT45A1, EZHIP, NOL12, ARAP2, RRP1B, DDX10, RCOR1, LRRC47, MYH9, STK10, NFIX, RPL23A, MCRS1, CCDC88A, EXO1, MCM3, AXIN1, ILF3, KLF5, PDCD4, TAF7, TRIP12, POLR1G, SUN2, PRR12, MEAF6, ABRAXAS1, WDR59, PKN3, NACA, UBR5, SMC4, FHOD1, POM121C, ASXL2, TCOF1, BOP1, ZNF316, PHF8, SON, LATS1, SCAMP3, KIF18B, TP53INP2, DAB2IP, DDX55, KDM2B, NHSL3, MSH6, DPF2, TSPYL5, CEBPZ, DACT3, NUMB, GBF1, SDAD1, PSIP1, BYSL, GPAM, TAF12, SEC61B, MARCHF7, CHCHD3, PRKAR2A, AHNAK, PTDSS1, DDX47, PKP4, C1orf35, NAP1L4, CDK12, ERF, FOXK2, USP39, NAF1, CNOT12, CPEB4, CDK17, HNRNPD, ORC1, DHX57, NUAK2, ARL6IP4, PHC3, PGRMC1, TMX1, NOB1, TNS3, ZNF444, IWS1, HASPIN, DDX24, PPP6R3, MED1, RRAS2, POP5, JUND, ZBTB10, TRIO, PTGES3, WDR75, INTS1, ARGLU1, ING5, NFIC, SNAPC1, JRKL, RPL13, RNF168, H1-2, DDX41, RBFA, CBX4, BBX, KRT75, SPICE1, TRIM3, HDAC2, SCAF1, JUN, H1-4, PRPF40A, ZNF638, MCM3AP, PRKAR2B, DCAF12L1, SKA3, STK33, PWP1, ARHGEF10, FNBP4, ZNF496, GPRASP2, MUS81, PLEC, CD2BP2, PRKCD, EPRS1, THRAP3, SP140L, ATXN2L, CANX, PDLIM4, PCBP2, MAP3K20, TOP2B, TAF11, TTLL5, MYH14, TUBA1B, PRPF3, ZBTB38, BRD9, PRDM11, CNKSR2, PRPF31, MELK, RBM14, PRKD2, SLX4, KDM1A, FXR1, NELFE, RNF169, PABPN1, OSBPL3, RPS3, STK4, GPATCH1, MACF1, SGO2, CDC6, BRD1, SHPRH, ESF1, EHD2, MFAP1, RBM5, ASF1A, CASC3, EEIG2, ACACA, TRPS1, RSL1D1, BAIAP2L1, ARHGEF2, SUPT7L, MEPCE, NES, HSPB1, ZKSCAN1, SENP3, RBBP6, DDX54, PTPN2, MTMR2, CDCA5, L3MBTL3, KPNA3, YY1, UTP3, MAGED2, PSMD4, TXLNA, USP7, SRRT, PLCD3, GPATCH4, SH2D3C, SPHK2, AHDC1, MDC1, PLEKHH3, OSBPL6, PUM2, WWP2, ASPM, G3BP1, TFAM, BMS1, AHNAK2, CBX3, DVL1, RIOX1, TMCC1, FTSJ3, ABL2, DAXX, RBM39, BCAR1, RAB11FIP1, NIFK, USP24, HSP90AB1, HCFC1, SRPK1, FLNA, CBX8, CREB1, LARP4, RIN1, NUCLEOLIN, DNAJB6, ZNF185, ESCO2, EEF1D, ETV3, RNF220, EPB41L5, SQSTM1, HNRNPU, ECT2, NOP14, CHRAC1, RBMX2, ARMCX3, PELP1, TRMT1L, NFKBIE, NFX1, RBM17, DYNC1LI1, POLD3, SFSWAP, NSUN2, NOL6, IKZF4, IQGAP3, PPHLN1, SMC1A, ELF4, KAT7, OXSR1, ARMCX2, NGDN, EPB41L2, AHCTF1, SEC62, NKTR, SH3BP4, HDAC6, LUZP1, NCBP1, CLNS1A, LMO7, KIF23, RPL19, RPS18, MRGBP, BAG3, NUMA1, PRR5, SMARCC1, NAA30, MPHOSPH10, MAGEA4, TP53BP1, GLI4, MAST2, PRKCZ, DCAF8, AKAP17A, EIF2S2, MAST3, RPL17, RRP12, BAIAP2, TCEA1, PDPK1, ALMS1, RPTOR, STT3B, SGO1, CAAP1, BCAR3, RFC1, UPF1, FBXO10, IGF2R, FOXM1, ARVCF, RPS17, JDP2, ZNF641, HJURP, MSL3, USP54, CTNNA1, PHRF1, DENR, PRCC, DDX51, ZXDB, AKAP5, KPNA2, MYO9A, WDR3, CHD4, NKAP, NOC2L, ARAF, CENPV, SH3PXD2A, ZMYM4, PHC2, KLF12, NBN, KSR1, PHC1, TAF1D, SMARCA4, TOE1, NPM1, PLEKHG3, CLK1, NMT1, CEBPB, LSG1, METTL13, CPSF1, ABT1, PRR14L, HNRNPH1, MAP7D3, CIRSR, RAPGEF6, ZNF219, GNL3, DCAF10, PPP1R12A, TJP2, MBD1, MARCKSL1, LSM14A, TCF25, NUP98, CDC42EP1, DOCK7, SMC3, TP53RK, FIP1L1, CFAP410, TCEAL8, RICTOR, PKP2, PKN2, TSR3, E2F7, NUSAP1, ZFP91, SLTM, RPL18A, RASA3, HNRNPC, HNRNPA1, RIPK2, BARD1, CDK1, PRKCH, CDC20, RPS6KA4, MAP7D1, RPS6, RBM23, PHLDB2, KPNA4, EED, GPN1, ADCY6, ANKRD26, SGPP1, ZBTB7A, PRKCI, KLF10, NAT10, MSL1, GTF3C2, POP1, PDAP1, CLN6, IFI16, PHF6, SF3A1, BRAP, RPP30, AATF, BUD13, EDC4, RPP38, EDC3, FAM193A, RIOK1, PHF2, HRNR, RAB34, MARK1, DCLRE1A, BNC2, WAPL, FLNC, EIF5B, UPF3B, MYO9B, SYNPO, PCBP1, SP3, MAP4, NFKB1, PGM3, MBD4, USP6NL, TIAM1, MCM10, NSD1, SRSF11, MIDEAS, NOC3L, FMNL3, DST, KMT5B, NEDD4L, MAPK1, ZNF593, DTL, KLF16, PAXBP1, SP1, RASAL2, BCLAF1, STARD13, LBR, SRP72, SRRM2, LRRFIP2, KMT2A, HNRNPUL2, POGZ, BAZ1B, REL, ZNHIT6, TUBA1C, SMARCC2, RPL35, AFAP1, RECQL4, CAD, H1-10, RBM6, GFPT1, PALB2, TRAFD1, RPS3A, SART1, FARP2, PIMREG, SVIL, TAF2, SIPA1L1, KIF2A, MAP2K2, MAP3K8, SHB, NUP188, NOM1, SMN1, PAK4, ZNHIT3, PPIG, EMD, RELB, LRCH3, RNF20, CLPX, USP42, RPL27A, PALM2AKAP2, INO80B, HMGA1, CDCA2, UTP18, DUSP9, G3BP2, CLK3, LTV1, MECP2, ZMYND8, PRKCA, BAG2, RPS8, RGS12, DNTTIP2, FAM91A1, CCDC8, KANSL2, ZNF292, BCL7B, MYBBP1A, PRRC2B, GSK3A, RREB1, SPECC1L, PMS2, MACIR, SUZ12, SEC16A, TOP2A, XRN2, SCRIB, TMEM183A, CDC5L, FRMD4A, RWDD2B, DDX21, RBM25, PTPN12, PRKD1, RELA, OSBPL5, PINX1, ARHGAP21, ZNF148

Column: BCJ-478-533-s2.xlsx-Table_S2_ETO-Site1_NetPhorest_topPrediction_Kinase
Caption: or HU (or both) with respect to the (DMSO treated) control cells (Figure 2A–H; **Supplementary Table S3**)  Supplementary Table S2
Genes (14): GRK6, MCPH1, CILK1, TLK1, SHC1, PTPRO, MAPK14, ATM, MAPK8, CDK1, CDC42BPG, MAPK3, CLK1, PAK4

Column: BCJ-478-533-s2.xlsx-Table_S3_HU-GN
Caption: or HU (or both) with respect to the (DMSO treated) control cells (Figure 2A–H; **Supplementary Table S3**)  Supplementary Table S2
Genes (458): HNRNPA3, MYEF2, CCDC88A, PPAN, RIOK1, RAF1, AFDN, PLCD3, CBX4, NOM1, AHDC1, KIF4A, SH3PXD2A, BYSL, NFKBIB, MAP1A, NOP58, DENR, ARL6IP4, MICAL3, PYGO2, POGZ, PPP6R3, BAG3, SGPP1, C1orf174, AATF, RPP30, MYO9B, HSPB1, SHB, TXLNA, SP1, HSP90AA1, GSK3A, USP24, USP43, TERF2IP, SRRM1, PWWP2A, LMNA, MAST2, EDC3, DPF2, PKP2, NFX1, MYH9, HDAC7, CPSF7, ZMYM4, MATR3, SMARCC1, IRF2BPL, ABLIM1, IRS1, SF3B2, FARP2, MAP3K8, PKN2, AKAP8, OPTN, KIF18B, ITSN1, PSIP1, FLNC, DDB2, NUMA1, PSMD2, SLC16A1, ZNF276, PTGES3, ZRANB2, DYNC1LI2, RBM25, GPATCH4, JPT1, ADCY6, ARHGAP11A, NOC3L, PURB, CCDC6, TSR3, TJP2, RPS3A, SP110, ZNF638, TCEA1, LRRC4B, RAB11FIP5, ZFP91, KRI1, ADD1, VIM, CLK3, GPATCH8, MARCKSL1, EIF3B, USP42, TCOF1, PRR14L, OBSL1, EED, PTPN3, MSH6, TRIP12, RPS6KA4, ZBED6, KLF10, LATS1, EEF1D, STRIP1, KRT10, TP53BP1, REL, CCDC8, KRT13, EIF2A, SRRM2, RECQL4, PCBP1, SEPTIN9, PLEC, PBDC1, NIFK, MAGED2, SPTBN1, PHF6, DLG5, ZC3H13, LUC7L, AFTPH, SSRP1, EZHIP, HMGA1, HNRNPD, DHX57, EEF1B2, DYNC1LI1, SEC16A, POLD3, DOCK7, UBE4B, FOXK1, H1-4, NCOR2, PGRMC2, TSPYL5, PCM1, PTDSS1, SPINDOC, HUWE1, TP53RK, TUBA1C, RASA4B, RASAL2, HNRNPC, HDGF, KIF21A, NUFIP2, DNAJC17, UIMC1, FLG2, HASPIN, RRP12, MACF1, CIRSR, TOE1, AHNAK2, RPS18, EIF3C, MAP7D1, DDX51, KRT2, MCM2, CEBPZ, MAP3K20, NMT1, RPRD2, NOB1, EMD, LAS1L, ZC3H15, MARK3, BABAM1, UBE2E3, TJP1, GFPT1, PGBD3, RBM5, SMC4, RIPOR1, TNIP2, AHNAK, ARHGEF40, SETD5, CAAP1, RIOK2, FTSJ3, TRAFD1, EIF5B, CHD7, ELF4, SENP3, CDK12, PTPN14, UNG, NUP98, C9orf78, MUS81, PGRMC1, JUN, ILF3, UPF1, ERF, RSRC2, RPS3, TNFAIP1, FXR1, DHX16, NUP214, BRD3, G3BP1, RPL22L1, RPL19, DTD1, H1-10, AKAP17A, KIF15, ZNF496, NCAPD2, MAP3K7, IFI16, OSBPL3, LSM14A, ZNF185, SEC61B, USP10, CDC20, MAGEA4, NUCKS1, UBAP2L, RBM39, TNS1, RELB, CBX6, MICALL1, MLF2, NAF1, MAP4, EFHD2, GPN1, LCE2B, EME1, THRAP3, TNRC6B, RICTOR, CLN6, ZEB1, NAB2, TAF6, NFKB2, EIF2B5, GLI4, FLNA, ZNF316, SCAF8, MYH10, METTL13, KLHDC4, CTR9, UTP18, BRAP, ITPRID2, RAD23B, DDX54, SACK1H, NBN, SP140L, ZNF768, CAD, PHF8, RSF1, RPS14, NUMB, RPS6, ABRAXAS1, CAMSAP2, KPNA3, MRTFA, CHCHD3, CWC22, CDK1, NFKBIA, PPME1, EIF4G1, MELK, EP300, SH3RF2, PELP1, PI4K2A, PKP4, KRT1, SKA3, AHSG, SORBS3, CLASP1, CDK18, KAT7, ACIN1, NPM1, DDX41, CTPS1, NSUN2, ZXDB, PRPF40A, CTTN, TPX2, HNRNPUL2, DAB2IP, MYBBP1A, GTF3C2, ZNF641, PHC2, RPL13, FIP1L1, TPR, BCLAF1, KLF16, CCDC86, MECP2, RBBP6, RELA, TIAM1, FAM111B, KLF12, SUPT7L, CDCA2, EPB41L3, LIPE, CLK1, TOP2A, ZBTB21, LARP7, NHSL3, UBR4, FHOD1, VPS4B, NFKB1, STK10, FNBP1, TRIM28, NCAPG, PDLIM4, STARD13, LBR, ARHGAP23, RPL27A, SCAF1, RBM17, SRPK1, RNF20, KLF11, RRAS2, RPTOR, KRT80, MAPK1, USP39, PDS5B, HTATSF1, ZMYND8, PML, SH2D3C, TMX1, NAP1L4, STT3B, SSB, TUBA1B, MCRIP1, MARK1, PUM2, SPECC1L, HRNR, MAP1B, SLTM, BCAR3, ATXN2L, CNOT12, IQSEC1, LRRFIP2, SON, GBF1, TJAP1, SEC31A, KRT9, ESCO2, UTP14A, ZNF22, NUCLEOLIN, WAPL, MKI67, GPATCH2L, CTNNA1, ATXN7L3, ARAF, ARHGAP35, SNRNP200, NGDN, KPNA2, ABL2, FRMD4A, ZBTB7A, HSP90AB1, KLC2, SART1, HNRNPA1, COPB2, LRRC47, STK33, BMS1, CDK11A, SRSF11, ECT2, CD2BP2, PIMREG, NACA, PALLD, MAP2K2, FUNDC2, USP16, LARP1, SQSTM1, ADAR, SP3, SDAD1, AP3B1, CASC3, COIL, LARP4, RALY, BCAR1, PALM2AKAP2, PRR11, BBX, N4BP1, SORT1, NFKBIE, YBX1, CANX, BIN1, LEO1, ARHGEF2, ARMCX3, TLE3, DTX3L, ABCF1, SMARCC2, PHRF1, EPRS1

Column: BCJ-478-533-s2.xlsx-Table_S3_HU-Site1_NetPhorest_topPrediction_Kinase
Caption: or HU (or both) with respect to the (DMSO treated) control cells (Figure 2A–H; **Supplementary Table S3**)  Supplementary Table S2
Genes (11): ATM, CRKL, MCPH1, CDK1, CDC42BPG, SHC1, MAPK3, MAPK14, CLK1, PAK4, CILK1

Column: BCJ-478-533-s1.xlsx-20200319_815Interactors_HighCon-protein_name
Caption: network of high confidence interactors, the remaining 815 RelA-associated proteins combined across all conditions (**Supplementary Table S1**)  Supplementary Table S1
Genes (801): PHF6, ZNF276, NAA30, FMNL3, CCDC14, USP43, PIMREG, ARMCX2, SPATA13, KAT7, ZBTB38, POP5, FOXM1, SPINDOC, CWF19L2, ZNF496, L3MBTL3, EIF5B, IWS1, SSX2IP, CHTF18, MAP1A, MCM3AP, UBR5, EIF3C, SGO2, CHD4, C11orf58, CALD1, EXO1, CLK1, FAM91A1, USP6NL, ZRANB2, SH3PXD2A, PCGF6, AXIN1, RGS12, PRR5, NAF1, UBAP2L, ADCY6, PTDSS1, FHOD1, ZMYM4, MCRIP1, USP24, SGPP1, C11orf98, MAP7D3, TFRC, COL1A1, CIRSR, VEZF1, RBM23, CHCHD3, BRAP, NUMB, CAVIN2, SMG6, PRXL2C, LARP7, LTV1, SKIC2, TSPYL5, SPICE1, TXLNA, CLNS1A, SPHK2, ILF3, MICALL1, CEP131, RPL38, KDM1B, CTR9, RSRC2, TP53RK, RSPRY1, IGSF22, AHCTF1, TUBB3, ARGLU1, KIAA1217, SON, PHLDB2, WAPL, PGRMC1, SP100, HMGB1, ASXL1, GPAM, CLK4, SP1, PHC2, C1orf174, PGRMC2, DNTTIP2, HJURP, WWP2, PRKCI, CTTN, THRAP3, PTPN13, PRKCZ, RAPGEF6, TJP2, SHB, MBD1, PRKDC, UPF2, GRN, PLXNA4, RPP30, CBX8, CFAP74, ZBTB5, SORBS3, TRIM28, ARVCF, RELB, PAXBP1, PRPF3, ARHGAP21, KIF2A, NELFE, PAK4, MCM10, DNAJC21, VPS13A, CCNK, SACK1H, MAP4, VRK3, SPTBN1, LRRC4B, DVL2, ABLIM1, BUD13, TNS3, GTF3C2, MYH10, TPX2, LUZP1, MSL1, JUND, POGZ, PLEKHG3, DAXX, FRMD6, PRPF31, ZNF292, MFAP1, TICRR, NR2C2, ERF, ALMS1, ADGRF3, ITSN1, KLF10, TCEAL8, EHD1, POLR1G, SMC1A, ASPM, EFHD2, CDCA2, MEAF6, INAVA, NKAP, NOL12, NSMCE2, RIOK2, LRCH3, PGM3, JPT1, UPF1, KIF15, TPH1, SP3, MCM6, BTF3, CBLN1, GSK3A, JRKL, CD2BP2, SFSWAP, SIPA1L1, SMC3, EHD2, BAIAP2, PKN2, CBX4, PRPF40A, ATXN2L, YY1AP1, FAM193A, MARK1, DAB2IP, IRS1, BIN1, ZNF316, RING1, TRIM3, A2M, IFRD2, TAF1, STRIP1, PPIG, ATXN2, TRIP12, PHC1, AHNAK2, RAD23B, EIF2B4, USP7, SLX9, IKZF4, MTFR1, XRN2, ANKRD26, CPSF7, INVS, SENP3, ESF1, GLI3, PSMA3, TNS1, CHD7, EPB41, MEPCE, ETV3, E2F7, MSL3, PHC3, CT45A5, PRCC, CEBPB, JUN, NUCKS1, TRAFD1, ZBTB7A, RBMX2, KDM2B, HUWE1, HMGA1, AP3D1, LRP1, MDC1, SLIT2, DTL, HNRNPA3, SH3BP4, OTUD4, SEC16A, KLHDC4, DCAF12L1, SMARCA4, SLTM, SP140L, AHSG, SNAI2, PPP6R3, RACGAP1, FRG1, RICTOR, SRRM2, ZNF148, TMX3, FHL2, RALGAPA1, MUS81, SMARCC2, RIOK1, PGBD3, BYSL, RIPK2, DNAJB6, LEO1, MSANTD3, NFKB2, AHDC1, USP54, TMCC1, MCRS1, UBE2E3, CPEB4, BMS1, PMS2, ARAP2, PDCD4, CEP170, FXR1, BAZ1B, LRRFIP2, SPECC1L, TAF12, RIPOR1, ZNHIT3, WDR43, SSB, IQSEC1, PURB, CBX6, UPF3A, DTX3L, RNF220, BBX, DDX10, SYNPO, PELP1, SNAPC1, SRPK1, KLC2, EEIG2, RNF20, ZBED6, HELZ, OXSR1, STARD13, SHROOM3, NOP14, PKP4, CXXC1, JRK, EED, CD276, CEP170B, RPRD2, RAB11FIP5, UBR4, PKP2, GPATCH2L, MRGBP, NCBP1, KSR1, MYL6B, PUM2, POM121C, MTMR2, PSIP1, LMO7, PRKD1, KANSL2, ESCO2, GLI4, ZNF641, USP16, NUAK2, CHRAC1, MAP7D1, NHSL3, MTCL1, UTP14A, KLF11, BCAR1, CREB1, KMT5A, LIPE, RNASEH1, ZC3H15, PWWP2A, MYEF2, ZEB1, CDC20, ERCC3, ADAR, MICAL3, SCAMP3, PRRC2B, MBD4, TRMT1L, TPR, TMX1, CNKSR2, KDM1A, TTLL5, EPB41L3, EME1, PRR12, AFDN, ZNF444, SEC31A, BNC2, REL, EDC4, RREB1, RPP38, PML, TRIO, CNOT3, TFAM, GDI1, MCPH1, MAP3K8, ARHGEF17, ZNF335, CFAP410, INTS1, ZC3H11A, TCF12, PYGO2, OSBPL5, OSBPL6, DHX16, CDCA5, DMAP1, LARP1, BCL7B, SNRNP70, KLF13, PKN3, PDLIM4, PHF8, TAF15, SMARCC1, TAF6, USP42, NUP153, TFIP11, RRAS2, ING5, CASC3, FOXK1, STK10, MYO9B, UTP18, DDB2, PKP3, PCM1, ARHGAP23, SKA3, DCAF10, DPF2, CLPX, DACT3, HCN2, RRP1B, PSMD4, CPSF2, RBM6, ARMCX3, NES, NFIX, CAMSAP2, ASXL2, SEPTIN2, POLD3, RBBP6, KPNA3, TOPORS, MAPK3, PHF2, EPB41L2, SUPT7L, RFC1, MELK, CDC42EP1, WDR75, EP300, RRP36, DDX55, AHNAK, MLF2, FUNDC2, PLCB3, SENP2, PPHLN1, EIF3D, RYBP, PTMA, RPTOR, SAP30, KMT2A, CCDC8, PRDM11, CAAP1, ZXDB, ABT1, PLEKHH3, SGO1, PRKAR2B, MRTFA, MACIR, LUC7L, UPF3B, NBN, LSG1, NUP214, TSR3, G3BP2, EPB41L5, RASA3, UNG, BEX4, TAF2, MACF1, FNBP4, LATS1, FAM111B, PALB2, PINX1, CCDC6, COIL, MPP7, TRO, ABRAXAS1, PRR14L, CDK17, IFI16, NAB2, ZNF638, CDK12, MCM2, DCLRE1A, RBM14, TERF2IP, ZC3H13, AFTPH, PARD3, WDR59, SUN2, ASF1A, SNW1, DDX51, GPATCH4, NFIC, STK4, NFKBIE, RELA, HDAC6, CSNK1A1, SEPTIN9, NCKAP1, KMT5B, BCLAF1, SCAF11, BRD9, SORT1, PTGES3, NFKBIB, ZBTB10, PRKCA, SAP30BP, JDP2, OTUD3, IGF2R, MAST3, DNAJC1, DEK, CWC22, SART1, YY1, ZBTB20, CLASP1, TNRC6B, MED31, AMBRA1, MARCKSL1, NSUN2, USP39, SAMHD1, EIF2S2, FXR2, SDAD1, KIF21A, AGK, RBM17, UIMC1, ZNF740, NFKBIA, BRD1, RNF169, CT45A1, RNF168, ATXN7L3, FRMD4A, RBFA, PPP1R12A, KIF4A, NUFIP2, ZBTB11, TCOF1, STRN, ASF1B, HTATSF1, DNAJC17, KLF12, CPSF4, MAP1S, ZNF593, PDS5B, BCAR3, SP110, RIN1, FOXK2, DHX57, UBE4B, MAST2, ARHGAP35, FBXO28, ARL6IP4, BAP1, NOM1, SCRIB, SMARCE1, FCRL5, SEC61B, PTPN2, BRD3, EZHIP, ZNHIT6, NOC2L, REST, TNFAIP1, PRKCQ, TLE3, RBM15, TRPS1, NMT1, EIF2A, ZBTB21, NUMA1, GFPT1, C1orf35, ELF4, ANKHD1, DST, PRP4K, USP10, OBSL1, ARHGEF40, MYO9A, TMEM183A, AKAP17A, CCDC88A, RCOR1, RAB11FIP1, CNOT12, GPATCH1, SFMBT1, CDC42BPG, AFAP1, KPNA4, LCE2B, PRKCD, NKTR, MIDEAS, SUZ12, SF3B2, MARK3, N4BP1, MAP9, MKI67, RAB34, MAP2K2, KLF16, ZKSCAN1, SETD5, TCEA1, PRKCH, DTD1, ABL2, SCAF8, PDPK1, ZNF512, NUP98, NCOR2, SAC3D1, DENR, MAP1B, CENPV, AKAP5, KIF18B, MCM3, CEP55, ZNF219, OPTN, NOB1, RPS6KA4, DDX24, MECP2, INO80B, ADD1, SEC62, WT1, ZMYND8, KRI1, ECT2, RASAL2, RANBP2, RWDD2B, TJP1, ORC1, EDC3, NSD1, TRAP1, PRKAR2A, DOCK7, RAD21, PRKD2, NFKB1, LSM14A, SRRM1, C9orf78, PI4K2A, CDK18, RPL22L1, TCF25, GOLIM4, PTPN23, SLX4, MAP3K7, NEDD4L, HDGF, LRRC47, BARD1, TJAP1, PDAP1, TIAM1, ZNF281, STK33, SCAF1, DUSP9, GTF2H1, PNPLA6, DLG5, ZNF22, CLK3, RASA4B, TOE1, NUSAP1, PPME1, KANSL1, ZNF185, FARP2, TP53BP1, PALM2AKAP2, MAP3K20, FBXW11, CLCC1, RIOX1, BABAM1, SVIL, PTPN14, KLF5, SH3RF2, FNBP1, SMN1, BAIAP2L1, CDK11A, TNIP2, TAF7, PRR11, MED1, PBRM1, AKAP8, ZFP91, ZNF121, MAPK1, SHPRH, ERCC5, PALLD, PTPN12, PHRF1, KRT80, SERBP1, CEP152, CLN6, NIFK, PTPN3, HCFC1, CDC6, SRSF11, TAF11, HOXC9, HASPIN, PACS1, IRF2BPL, PPM1G, ARHGAP11A, RECQL4, NUFIP1, ITPRID2, ARHGEF10, EIF5, FBXO10, SRRT, RBM5, HDAC7, ZNF768, FIP1L1, SH2D3C, DVL1, NFX1, PPP2R5D, CAD, RLIM, GBF1, GPRASP2, PPAN, GPATCH8
